Paper: PMC10359294
Source: Rummagene, which extracts columns of genes from supplementary tables. Genes are given as human symbols even where the study used another organism, and not in the table's order.

Column: 41419_2023_Article_5989.pdf-7-Unnamed_2
Genes (5): BPIFB2, FMN2, KRT6A, TGFBR2, TNC
